Source: Rummagene, which extracts columns of genes from supplementary tables. Genes are given as human symbols even where the study used another organism, and not in the table's order.

Genes (58): ABO ACSL5 ADH1B AGPAT5 AKNA APOE APOH ARL15 BCL2 CCND2 CERS2 COBLL1 DNMT3A DRG2 ERLIN1 FARP2 GCKR GNL3 GPAM GRB2 GSTM1 GUSB HERPUD2 HLA-B HMGA1 HNF1A INSR IP6K2 IRS1 JAZF1 LEKR1 MAFB MIDEAS MOGAT2 MTARC1 MTTP NYNRIN PIGC PLA2G12B PNPLA2 PNPLA3 PPARG RSPO3 SLC22A1 SLC30A10 SPATS2 SSR2 TECTB TM6SF2 TMC4 TOR1B TP53BP1 TRIB1 TSC22D2 UBXN2B VEGFA ZGPAT ZNF664
Column: 41588_2026_2794_MOESM4_ESM.xlsx-S2-Unnamed_13; 41588_2026_2794_MOESM4_ESM.xlsx-S4-Unnamed_9; 41588_2026_2794_MOESM4_ESM.xlsx-S8-Unnamed_5

Genes (44): ABO AGPAT5 AKNA APOE APOH BCL2 CCND2 CERS2 COBLL1 DRG2 ERLIN1 FARP2 GRB2 GSTM1 GUSB HERPUD2 HMGA1 HNF1A INSR IRS1 JAZF1 LEKR1 MAFB MIDEAS MOGAT2 NYNRIN PLA2G12B PNPLA2 PNPLA3 PPARG RSPO3 SLC22A1 SPATS2 SSR2 TM6SF2 TMC4 TOR1B TP53BP1 TRIB1 TSC22D2 UBXN2B VEGFA ZGPAT ZNF664
Column: 41588_2026_2794_MOESM4_ESM.xlsx-S3-Unnamed_1

Genes (75): ABO ACSL5 ADH1B AGPAT5 AKNA APOE APOH ARFRP1 ARL15 BCL2 CATSPER2 CCDC92 CCND2 CERS2 COBLL1 CYP7A1 DNAJC22 DNMT3A DRG2 ERLIN1 FARP2 GCKR GNL3 GPAM GRB2 GSTM1 GUSB HDLBP HERPUD2 HMGA1 HNF1A INSR IP6K2 IRS1 JAZF1 LEKR1 LIME1 MAFB MBOAT7 MIDEAS MIF4GD MOGAT2 MTARC1 MTTP NYNRIN OASL OIT3 PBRM1 PLA2G12B PNPLA2 PNPLA3 POLR1C PPARG PRKCA RSPO3 SLC22A1 SLC25A19 SLC2A4RG SLC30A10 SPATS2 SREBF1 SSR2 SUGP1 TECTB TM6SF2 TMC4 TOR1B TP53BP1 TRIB1 TSC22D2 UBXN2B VEGFA VKORC1L1 ZGPAT ZNF664
Column: 41588_2026_2794_MOESM4_ESM.xlsx-S3-Unnamed_6

Genes (57): ABO ACSL5 ADH1B AGPAT5 AKNA ANXA9 APOE APOH BCL2 CCND2 CEP112 COBLL1 CYP7A1 DGAT2 DNAJC22 DNMT3A ERLIN1 FARP2 GCKR GMEB2 GNL3 GPAM GSTM2 GUSB HERPUD2 HMGA1 HNF1A INSR IRS1 JAZF1 MAFB MAP3K1 MBOAT7 MOGAT2 MTARC1 MTTP NYNRIN PLA2G12B PNPLA2 PNPLA3 PPARG RIT1 RSPO3 SLC22A1 SLC25A19 SLC2A4RG SLC30A10 SPATS2 SREBF1 TIPARP TM6SF2 TOR1B TRIB1 TSC22D2 TUBGCP4 UQCC5 VEGFA
Column: 41588_2026_2794_MOESM4_ESM.xlsx-S5-Unnamed_1

Genes (58): ABO ACSL5 ADH1B AGPAT5 AKNA ANXA9 APOE APOH BCL2 CCND2 CEP112 COBLL1 CYP7A1 DGAT2 DNAJC22 DNMT3A ERLIN1 FARP2 GCKR GMEB2 GNL3 GPAM GSTM2 GUSB HERPUD2 HMGA1 HNF1A INSR IRS1 JAZF1 MAFB MAP3K1 MBOAT7 MIDEAS MOGAT2 MTARC1 MTTP NYNRIN PLA2G12B PNPLA2 PNPLA3 PPARG RIT1 RSPO3 SLC22A1 SLC25A19 SLC2A4RG SLC30A10 SPATS2 SREBF1 TIPARP TM6SF2 TOR1B TRIB1 TSC22D2 TUBGCP4 UQCC5 VEGFA
Column: 41588_2026_2794_MOESM4_ESM.xlsx-S5-Unnamed_2

Genes (31): ABO ACSL5 AGPAT5 AKNA ARL15 BCL2 CCND2 CERS2 DNMT3A ERLIN1 FARP2 GNL3 GRB2 HERPUD2 HLA-B HMGA1 HNF1A INSR IP6K2 LEKR1 MIDEAS NYNRIN PLA2G12B RSPO3 SLC22A1 SLC30A10 SPATS2 SSR2 TP53BP1 VEGFA ZGPAT
Column: 41588_2026_2794_MOESM4_ESM.xlsx-S6A-Unnamed_3; 41588_2026_2794_MOESM4_ESM.xlsx-S6B-Unnamed_3; 41588_2026_2794_MOESM4_ESM.xlsx-S6C-Unnamed_3

Genes (57): ABO ACSL5 ADH1B AGPAT5 AKNA APOE APOH ARL15 BCL2 CCND2 CERS2 COBLL1 DNMT3A DRG2 ERLIN1 FARP2 GCKR GNL3 GPAM GRB2 GSTM1 GUSB HERPUD2 HLA-B HMGA1 HNF1A INSR IP6K2 IRS1 JAZF1 LEKR1 MAFB MIDEAS MOGAT2 MTARC1 MTTP NYNRIN PIGC PLA2G12B PNPLA2 PNPLA3 PPARG RSPO3 SLC22A1 SLC30A10 SPATS2 TECTB TM6SF2 TMC4 TOR1B TP53BP1 TRIB1 TSC22D2 UBXN2B VEGFA ZGPAT ZNF664
Column: 41588_2026_2794_MOESM4_ESM.xlsx-S9-Unnamed_4

Paper: PMC13754591
